Paper: PMC4599205
Gene lists read by software from the paper's tables and supplementary files (Rummagene). Names were converted to human gene symbols, whatever the organism studied; row order is not kept.

Column: 13059_2015_Article_781.nxml--Id
Caption: Table **1**  Top ten genes originally calculated using S/N (for edgeR-normalized data; first ten rows) and top ten genes calculated using FDR for DE (edgeR P values; second ten rows). The table includes the counts-per-million table (A = GM12892 and B = H1-hESC), S/N and estimated false discovery rate (FDR) for edgeR and limma-voom for the ENCODE dataset comparing three replicates of GM12892 to four replicates of H1-hESCMIPOL1AQP4FAM19A4C17orf66TM4SF19SOX1HPGDLOC100131176ZNF385DNPY1RPLEKMS4A1SLAMF1CCL3FCRLARGS1DPPA4TDGF1SFRP2BLK
Genes (19): AQP4, BLK, CCL3, CRIPTO, DPPA4, FCRLA, HEATR9, HPGD, MIPOL1, MS4A1, NPY1R, PLEK, RGS1, SFRP2, SLAMF1, SOX1, TAFA4, TM4SF19, ZNF385D
